Source: Rummagene, which extracts columns of genes from supplementary tables. Genes are given as human symbols even where the study used another organism, and not in the table's order.

Genes (7): IL6, ACTA2, COL1A1, GAPDH, VIM, FN1, MAP1LC3A
Column: jtd-16-02-1397.nxml-Table_1-Primer_human

Paper: PMC10944740
